Paper: PMC9724443 (part 2 of 3)
Source: Rummagene, which extracts columns of genes from supplementary tables. Genes are given as human symbols even where the study used another organism, and not in the table's order.

Column: 12864_2022_9043_MOESM10_ESM.xlsx-SE-geneSymbol
Caption: consistent with the previous study in the METTL3 knockdown model (Fig. 5D) (Additional file **10**)  Additional file 10: Table S9. Differentially AS events identified in si-METTL3 cells
Genes (1593): AAGAB AARS1 AASS ABCC3 ABHD3 ABI3BP ABLIM3 ACADM ACADS ACAP3 ACBD3 ACBD6 ACCSL ACER3 ACLY ACOT4 ACOT8 ACP4 ACSS2 ACTR2 ACVR1 ADAM17 ADAM33 ADAMTS10 ADAMTS2 ADAMTS6 ADAMTS7 ADAMTS9 ADAR ADCY9 ADD3 ADGRE5 ADGRL2 ADNP ADPGK ADSS1 AFAP1 AFTPH AGAP1 AGBL2 AGFG1 AGK AHCYL1 AIF1L AIFM2 AIG1 AK1 AKAP10 AKAP11 AKT3 AKTIP ALG5 ALG8 ALKBH8 ANAPC15 ANGEL2 ANKHD1 ANKLE2 ANKRD28 ANKRD42 ANKS1A ANKS3 ANXA7 AOX1 AP1G2 AP1M1 APBB2 APIP APLP2 APP APPL1 APTX ARAP1 ARFIP1 ARHGAP12 ARHGAP17 ARHGAP22 ARHGAP24 ARHGAP42 ARHGEF12 ARHGEF6 ARHGEF7 ARID5A ARIH2 ARL13B ARMCX2 ARPC4 ARPP21 ARSA ART3 ASB7 ASCC3 ASH1L ASH2L ASPDH ASPH ASPSCR1 ATAD2B ATE1 ATG101 ATG13 ATM ATP11A ATP11C ATP13A3 ATP2B1 ATP2B4 ATP2C1 ATP5PF ATP8A2 ATP8B2 ATP9B ATXN2 ATXN7L1 AXL AZI2 B3GLCT B4GALT2 BABAM2 BAG6 BAP1 BARD1 BAZ1A BBX BCAS1 BCAS3 BCAS4 BCL2L1 BCL7C BCLAF1 BCLAF3 BCO2 BFAR BFSP1 BICC1 BIN1 BLOC1S5 BLTP2 BMAL1 BMAL2 BMERB1 BMPR2 BMS1 BOC BOK BORCS8 BPHL BRAT1 BRD4 BTBD10 BTBD19 BTBD7 BTF3L4 BTG3 BTRC C11orf97 C1orf74 C2CD5 C6orf89 C7orf25 CA9 CACNA2D1 CACNB1 CACYBP CALU CAMK2A CAMK2D CAMK2G CAMKK2 CAMKMT CAMSAP2 CAMTA2 CAPN1 CAPN3 CARD10 CARM1 CARNS1 CASK CASP8 CAST CATSPER2 CAV2 CBFB CBLB CCAR1 CCDC107 CCDC141 CCDC186 CCDC25 CCDC51 CCDC62 CCDC9 CCDC93 CCL5 CCNC CCPG1 CD40 CD44 CD79A CD99L2 CDC25B CDC26 CDC27 CDC40 CDC42BPA CDC42BPB CDH24 CDK4 CDKN2C CDS1 CELF1 CEMIP2 CENPM CEP170B CEP43 CEP57 CEP83 CERS2 CERS6 CFAP119 CFAP300 CFLAR CHAF1B CHCHD3 CHD1L CHD3 CHFR CHL1 CHPF2 CHRNA3 CHRNG CHST10 CHUK CIAO2A CIC CLASP2 CLCN1 CLCN3 CLEC16A CLK1 CLK4 CLN6 CLOCK CLPX CMTR1 CNDP2 CNEP1R1 CNOT10 CNOT2 CNOT6 CNOT7 CNTN3 COG1 COG6 COG7 COL11A1 COL18A1 COL6A3 COQ10B COQ2 COX5A COX6A2 COX7B CPPED1 CPSF2 CPSF7 CPT2 CRAT CRCP CREB1 CREB3L2 CREG1 CREM CRK CRLF1 CRLS1 CRPPA CSDE1 CSNK1D CSNK1G3 CTDSPL CTNND1 CTNS CTR9 CTSB CTTN CTU2 CUL5 CUL9 CUTA CWF19L1 CYB561 CYB561A3 CYBC1 CYBRD1 D2HGDH DAG1 DAP3 DAZAP1 DBN1 DCAF10 DCAF5 DCAF6 DCAF8 DCLK2 DCLRE1A DCPS DCTN2 DCUN1D4 DCXR DDB2 DDHD2 DDI2 DDR1 DDR2 DDX24 DDX41 DDX51 DDX6 DDX60 DEF8 DENND10 DENND2B DENND4B DENR DGCR8 DGUOK DHDDS DHRS1 DHTKD1 DHX9 DIAPH2 DICER1 DIPK1A DIRAS1 DISP1 DLC1 DLG1 DLG2 DMTF1 DNA2 DNAAF2 DNAJC1 DNAJC15 DNAJC16 DNAJC2 DNM1 DNM2 DNMT1 DOCK7 DOCK9 DPF2 DPH7 DPY19L1 DPY19L4 DPYD DRG1 DROSHA DSEL DST DTWD1 DTYMK DUSP19 DUSP22 DYNC1I1 DYRK1B DYSF EARS2 ECD ECHDC2 ECM1 ECT2 EDC3 EDEM2 EDIL3 EDNRA EEA1 EED EFEMP2 EFNA1 EFR3A EHBP1 EHBP1L1 EHMT1 EIF2AK1 EIF2AK3 EIF2B2 EIF2D EIF4A2 EIF4E3 EIF4G1 EIF4H EIPR1 ELF1 ELF2 EML1 EMSY ENAH ENDOV ENO1 ENTPD3 ENTR1 EOGT EPAS1 EPB41L2 EPB41L3 EPC2 EPG5 EPHB3 EPN2 EPS15 ERBIN ERCC2 ERCC6 ERCC6L2 ERF ERGIC1 ERI3 ERLEC1 ERMARD ESD EVI5L EXD2 EXOC1 EXOC6 EXOSC9 EYA4 EZH2 FADS2 FAM120B FAM135A FAM13B FAM149B1 FAM168B FAM177A1 FAM204A FAM219B FAM53C FAN1 FANCG FAR2 FARSA FASTKD3 FBRSL1 FBXL19 FBXL20 FBXO22 FBXO25 FBXO31 FBXO4 FBXW11 FBXW4 FBXW7 FDX1 FDXACB1 FECH FER FERMT2 FGD5 FGFR1OP2 FGFR4 FH FHIP2B FHL1 FHL3 FIBP FKBP7 FLNB FLNC FLOT1 FMNL1 FMNL3 FMO4 FNDC3B FNDC5 FNIP1 FNIP2 FOXN3 FOXRED1 FRMD4B FRYL FSD1L FUBP3 FUCA2 FXR1 FYTTD1 FZR1 G3BP2 GAB1 GABBR1 GALE GALM GALNT7 GANAB GAPVD1 GAS6 GCLC GCNT1 GDI1 GEMIN4 GFPT1 GFUS GIPC1 GIT2 GLE1 GLMN GLT8D1 GLYR1 GMPS GNB1L GNB5 GNPNAT1 GOLGA7 GOLT1B GPAT3 GPAT4 GPATCH2L GPR137 GPR176 GPR180 GPRASP2 GPS2 GPSM2 GPX7 GPX8 GRAMD4 GRB10 GRIPAP1 GRK4 GRK5 GSAP GSE1 GSK3B GTF2F2 GTF2H3 GTF2I GTF3C1 GTPBP2 GUCY1B1 GUF1 GULP1 GYG1 GYG2 HACD1 HACD2 HACD4 HACE1 HACL1 HADH HARS2 HAT1 HAUS1 HAUS6 HCLS1 HDDC2 HDGFL3 HEATR6 HECTD1 HECTD2 HERC2 HERC4 HESX1 HJV HMCES HMCN1 HMGXB3 HNRNPK HPS5 HRAS HSCB HSD17B10 HSD17B7 HTT HUS1 HYCC2 HYOU1 ICE2 IDE IFFO2 IFI44 IFIT1 IFNGR2 IFRD2 IFT20 IFT25 IGDCC4 IL27RA IL4R IMMP1L IMMT ING4 INIP INO80 INO80E INTS11 INTS7 IPO4 IPO7 IQCE IQCK IRGQ ITFG2 ITGA3 ITGA9 ITGAV ITGB3 IVNS1ABP JAG2 JMJD1C KANK2 KANSL1L KAT7 KATNA1 KBTBD8 KCNK2 KCNMA1 KCNN1 KCNQ4 KCTD9 KDELR3 KDM4B KDM4C KDM5B KDM5C KDSR KEAP1 KHDRBS3 KIAA0319L KIAA0513 KIAA1191 KIAA1328 KIAA1614 KIDINS220 KIF12 KIF13A KIF1B KIF20B KIF21B KIF2A KIFAP3 KIFC3 KIRREL1 KIZ KLF12 KLF7 KLHL41 KPNA3 KRAS KRCC1 KTN1 L1CAM L3MBTL3 LACTB LAMTOR3 LANCL2 LARP1B LARP4 LARS1 LCORL LDB3 LDLR LEMD2 LEPROTL1 LETMD1 LGALS8 LIMCH1 LIMK2 LIN9 LINS1 LIPG LIX1L LMAN2L LMF2 LMNB2 LNPK LRIG1 LRP8 LRRC28 LRRC49 LRRCC1 LRRFIP2 LRRN1 LSS LTBP1 LTBP4 LTN1 LUC7L LUC7L3 LZTFL1 LZTS2 MACIR MACROD1 MAEA MALSU1 MALT1 MAMDC4 MAML1 MAN2A2 MAN2C1 MANEA MAP2K3 MAP2K4 MAP3K3 MAP3K7CL MAP4 MAP4K4 MAPDA MAPK12 MAPK6 MAPK7 MAPK9 MAPKBP1 MAPT MARCHF5 MARCHF7 MARK3 MARS1 MAST2 MATN2 MBD1 MBD2 MBNL1 MBNL2 MBOAT2 MCAM MDFI MDFIC MDM2 MDM4 MED12 MED13L MED21 MED22 MED25 MED27 MEF2A MEF2C MEF2D MEGF8 MEIOB METTL13 METTL14 METTL17 METTL21A METTL22 METTL5 MFF MFN1 MFN2 MICAL1 MICU1 MID1 MIDN MIF4GD MINDY3 MIOS MIPEP MIPOL1 MIS18A MIS18BP1 MKLN1 MKNK1 MKNK2 MKS1 MLIP MLLT1 MLX MMADHC MOB1A MOB3A MOGS MON1A MORC2 MORC4 MORF4L2 MORN2 MOSPD3 MPDZ MPHOSPH9 MPV17 MROH1 MRPL22 MRPL27 MRPL55 MRPS15 MRPS23 MSANTD2 MSL3 MSMB MSMO1 MSRB3 MTA2 MTDH MTERF3 MTF2 MTHFD1 MTIF2 MTIF3 MTMR1 MTMR14 MTMR3 MTMR6 MTMR9 MTNAP1 MTO1 MTRF1 MTRR MUL1 MUSK MYBBP1A MYCBP2 MYL1 MYL5 MYO10 MYO19 MYO5A MYOM1 MYOT MYSM1 NADK2 NADSYN1 NAGA NAGLU NAGPA NAP1L1 NARF NASP NAT9 NAV1 NAXD NCAM1 NCBP1 NCK2 NCOA5 NCOA6 NCSTN NDUFAF2 NDUFAF5 NDUFC2 NDUFV2 NEB NECAP1 NECAP2 NEDD4L NEK1 NELFCD NELFE NEXN NF1 NF2 NFE2L2 NFIC NFIX NFKB1 NFU1 NFYC NIPAL3 NIPSNAP3A NISCH NIT1 NLN NLRC5 NLRP3 NOB1 NOC2L NOL11 NOP58 NOTCH3 NPEPPS NPHP1 NPRL3 NR2C1 NRBP2 NRCAM NRDE2 NRK NSD1 NSFL1C NSMF NSUN6 NT5C NT5C2 NTAN1 NTN4 NTNG2 NUBP2 NUDT22 NUF2 NUP153 NUP58 NUP85 NUP88 NUP98 NVL OBSCN OBSL1 OCRL ODF2L OGA OGT OLA1 OLFML2A ORC1 ORC4 ORMDL1 OSBPL9 OSGEPL1 OXNAD1 P3H3 PABPC4 PABPN1 PAK3 PALB2 PALLD PALM2AKAP2 PAM PAN3 PAPOLA PAPSS1 PAQR3 PARD3 PARG PAXX PBX4 PCBP4 PCED1A PCGF3 PCGF6 PCK2 PCM1 PCMTD1 PCYT1B PDE4DIP PDE8A PDGFA PDK3 PDLIM3 PDLIM5 PDPK1 PDPN PDXDC1 PDZRN3 PER1 PEX6 PGAP3 PGGHG PHACTR2 PHAF1 PHF14 PHF2 PHF20L1 PHGDH PHKA1 PHKG1 PHLDB1 PHLDB2 PHTF1 PI4KA PI4KB PICALM PIGC PIGN PIGO PIGU PIH1D1 PIM2 PIP4K2A PIP5K1A PITX2 PJA2 PKD1 PKNOX1 PLAGL1 PLEKHN1 PLIN3 PLOD2 PLPP1 PLPPR2 PLXNA1 PMS1 PMS2 PNISR PNPLA2 PNPLA6 PNPLA7 PNPLA8 POLB POLD3 POLG POLR1F POLR2I POLR3E POLRMT POMT1 PON2 PORCN POSTN PPFIBP1 PPFIBP2 PPHLN1 PPIG PPIH PPIP5K1 PPIP5K2 PPM1A PPP1R18 PPP1R37 PPP2R3C PPP2R5C PPP2R5E PPP4R3B PPP6R1 PPP6R2 PPP6R3 PRC1 PRDX2 PREPL PRKAG1 PRKX PRMT3 PRMT5 PRMT7 PROSER1 PRPF40A PRR3 PRRX1 PRSS22 PRSS55 PRXL2A PSIP1 PSMB10 PSMD2 PSME4 PSMF1 PSPH PTCH1 PTDSS2 PTGES3 PTK2 PTPN13 PTPN21 PTPN9 PTPRG PTPRK PTPRS PUM1 PUS3 PWWP3B PXN PYGM QPCT QRICH1 QRSL1 QTGAL QTMAN R3HDM1 R3HDM2 RAB11B RAB18 RAB22A RAB28 RAB34 RAB9A RABGAP1 RAD23B RAF1 RALBP1 RALGAPB RALY RANBP2 RANGAP1 RAP1GDS1 RAPGEFL1 RASAL2 RASL10B RASSF1 RASSF4 RB1CC1 RBBP5 RBBP9 RBFOX1 RBL1 RBM25 RBM39 RBM42 RBM44 RBMX RCBTB1 RCBTB2 RCE1 RCOR1 RCOR3 RDH13 RDX RECK RECQL5 REEP1 RELL1 REPIN1 RER1 RESF1 REXO2 REXO4 REXO5 RFESD RFX5 RFXANK RGP1 RGS12 RGS3 RHOBTB1 RHOBTB3 RHOD RHOJ RHOT1 RIC3 RILPL1 RIOK3 RIPK1 RIPK2 RIPOR1 RLF RMDN1 RMDN3 RNASEH2C RNF10 RNF114 RNF121 RNF13 RNF14 RNF146 RNF214 RNFT1 RNFT2 RNPC3 RNPEPL1 RNPS1 RPF2 RPN1 RPP40 RPS6KB2 RPS6KC1 RPS6KL1 RRBP1 RRP8 RTN4 RTRAF RUNX1 RXYLT1 RYR3 S100A1 S100A6 S1PR2 SAFB2 SAMD11 SAMD4A SAMD4B SASS6 SBNO1 SCAF1 SCAF11 SCAMP1 SCAMP2 SCAMP5 SCAP SCARF2 SCN10A SCO1 SCRN1 SCYL3 SDHAF2 SDHC SEC11A SEC16A SEC23B SEC24A SEC24C SEC31A SEC62 SECISBP2 SELENOO SEMA3D SENP2 SENP6 SENP7 SEPTIN2 SERHL2 SERINC2 SERTAD4 SESTD1 SETD4 SETD5 SETD7 SETX SFMBT1 SFSWAP SFT2D1 SFXN2 SGCE SGMS1 SGSM3 SH3D19 SH3GLB2 SH3PXD2A SHARPIN SHF SHISA5 SIK2 SIN3B SIPA1L1 SIRT1 SIRT5 SKA1 SKIL SLAIN2 SLC12A2 SLC12A7 SLC15A2 SLC17A5 SLC17A9 SLC22A23 SLC23A2 SLC25A14 SLC25A16 SLC25A3 SLC25A33 SLC25A40 SLC25A44 SLC27A4 SLC29A1 SLC35B1 SLC35B3 SLC36A1 SLC38A10 SLC39A13 SLC39A14 SLC39A6 SLC40A1 SLC44A2 SLC49A3 SLC4A7 SLC50A1 SLC5A10 SLC66A2 SLC6A9 SLC71A1 SLC7A1 SLC7A11 SLC8B1 SLF1 SLMAP SLTM SMAD2 SMAP1 SMARCB1 SMARCD2 SMC4 SMC6 SMG5 SMG6 SMPD4 SMTN SMYD5 SNAP23 SNRPA1 SNX17 SNX4 SNX7 SON SORBS1 SORBS2 SORT1 SP110 SPAG9 SPAST SPATA24 SPATS2 SPIDR SPIRE1 SPPL3 SPRED2 SRBD1 SREBF1 SRPK2 SRPX SRRM2 SRSF10 SRSF4 SSBP2 ST3GAL3 ST3GAL4 ST8SIA5 STAG2 STAM STARD3 STAU1 STAU2 STIM1 STIM2 STK16 STK38 STK40 STMN1 STRADA STRADB STX18 STX2 SUCLG2 SUGCT SUMF1 SUMF2 SUN1 SUN2 SUPT4H1 SUPV3L1 SURF4 SUV39H2 SVIL SYNC SYNJ2 SYT12 SYVN1 TACC2 TADA3 TAF1B TAF1D TAF8 TANGO2 TARDBP TAS1R1 TASOR2 TBC1D20 TBC1D23 TBC1D2B TBC1D31 TBC1D8 TBC1D9B TBCCD1 TBL1XR1 TCEA1 TCEA3 TCEANC2 TCERG1 TCF3 TCF7 TCF7L2 TCN2 TCOF1 TCTN1 TCTN2 TCTN3 TDP2 TDRD1 TEAD1 TEAD2 TEAD3 TEAD4 TEDC2 TEFM TENT2 TENT4A TEP1 TFB1M TGFB1 TGFBR1 THAP1 THOC5 THSD1 THUMPD2 TIA1 TIPRL TJAP1 TJP1 TK2 TKT TLCD4 TLE3 TLK1 TLK2 TM6SF1 TM9SF2 TMEM101 TMEM115 TMEM117 TMEM120B TMEM126A TMEM131 TMEM131L TMEM141 TMEM161B TMEM184B TMEM208 TMEM222 TMEM40 TMEM41A TMEM44 TMEM54 TMEM62 TMEM63B TMEM65 TMEM68 TMEM69 TMEM9 TMPO TMTC1 TMX3 TNC TNFRSF1B TNIP1 TNPO1 TNRC6A TNS1 TOGARAM1 TOM1L2 TOPBP1 TOR1AIP2 TOR3A TOX TP53BP1 TP53BP2 TPD52 TPK1 TPM1 TPM3 TPP2 TPRKB TPST1 TRA2A TRABD TRAF3 TRAIP TRAK2 TRAPPC4 TRAPPC6B TRIM21 TRIM37 TRIM65 TRIP6 TRMO TRMT10A TRMT2A TRMT2B TRMU TRNAU1AP TRPC6 TRUB2 TSC2 TSEN15 TSPAN18 TSPAN2 TSSK4 TSTD2 TTC13 TTC19 TTC31 TTK TTLL5 TUBGCP5 TUT4 TXNDC11 TXNDC15 TXNL1 TXNL4A TXNRD1 U2SURP UAP1 UAP1L1 UBA6 UBAP1 UBAP2 UBAP2L UBE2D4 UBE2J1 UBE2W UBE3C UBLCP1 UBQLN4 UBR1 UBR2 UBTF UFD1 UFM1 UHMK1 ULK3 UNC45B UNC93B1 UNK UQCRC1 URI1 URM1 UROS USO1 USP11 USP16 USP25 USP28 USP30 USP33 USP34 USP4 USP40 USP46 USP47 USP53 USP6NL UST UXT VCL VDAC3 VEZF1 VGLL3 VKORC1L1 VLDLR VPS13C VPS13D VPS26C VPS29 VPS50 VPS8 VRK3 VSTM4 VTA1 WAC WARS2 WASHC1 WASHC4 WDR3 WDR45 WDR75 WDR81 WHR1 WIZ WTAP WTIP XIAP XPC XPNPEP1 XPO4 XPO7 XPOT XRN1 YIF1A YIPF1 YLPM1 YTHDC1 YTHDC2 YTHDF3 ZBTB10 ZBTB2 ZBTB49 ZBTB8A ZC3H14 ZCCHC14 ZCCHC8 ZDHHC1 ZDHHC16 ZDHHC2 ZDHHC20 ZDHHC4 ZDHHC7 ZDHHC8 ZEB2 ZER1 ZFAND2B ZFAND3 ZFAND6 ZFC3H1 ZFYVE1 ZMAT3 ZMPSTE24 ZMYND11 ZMYND19 ZNF106 ZNF140 ZNF207 ZNF24 ZNF251 ZNF326 ZNF384 ZNF410 ZNF436 ZNF512B ZNF592 ZNF596 ZNF622 ZNF638 ZNF658 ZNF696 ZNF821 ZPR1 ZRANB1 ZUP1 ZW10

Column: 12864_2022_9043_MOESM8_ESM.xlsx-Sheet1-Unnamed_8
Caption: analysis and identified transcriptome-wide m6A sites (hereafter m6As) in SOL and EDL. We obtained 10,12**8**  Additional file 8: Table S7. The identification and annotation of SE-DMAS sites in SOL and EDL
Genes (82): AKAP9 ALDOA AMMECR1L ARHGAP21 ARHGEF1 ARHGEF11 ARHGEF9 ARIH2 ATXN2 BCL9L BCLAF1 BEND7 CAST CCDC117 CLP1 COL6A3 CTTN DLG1 EAPP EPN1 EPS15 FAM53C FHOD3 FKBP5 GPS2 HIPK3 HJV HNRNPH3 HUWE1 ILF3 ITIH4 KANSL1 KAT6B KSR1 KTN1 LRRC2 MAMSTR MAP2K7 MAP4 MAP4K4 MAST2 MBD1 MEF2A MICAL3 MYBPC1 MYL1 NDRG2 NEB NEO1 NEXN NFATC1 NFIC NRIP1 NUFIP2 PCM1 PDE4DIP PDLIM5 PHACTR4 PHF14 PHLDB1 PKP4 PPFIBP1 PXK R3HDM1 REXO1 SHISA4 SLC39A14 SLMAP SORBS1 SRPK2 STON2 STRN3 SVIL TNNC1 TPM1 TPM3 TRIP12 UBE3C USP25 WBP2 YBX3 ZBTB47

Column: 12864_2022_9043_MOESM3_ESM.xlsx-A3SS-Unnamed_1
Caption: and evidenced that SOL and EDL are typical oxidative and glycolytic muscle tissues, respectively [**3**]  Additional file 3: Table S2. AS events identified in SOL and EDL
Genes (1272): ABAT ABCA3 ABCB9 ABCC2 ABCC3 ABCD3 ABCG4 ABCG5 ABCG8 ABHD4 ABI3BP ABLIM1 ABLIM2 ABLIM3 ABRAXAS1 ACAD10 ACADM ACAP1 ACOT11 ACOT6 ACSF3 ACSL1 ACTN2 ACTN3 ADAM10 ADAM15 ADAM17 ADAM22 ADAM9 ADAMTS20 ADAMTS6 ADAP2 ADD3 ADGRD1 ADGRL2 AFF1 AGAP3 AGER AGFG1 AGK AGL AGO2 AGPAT5 AGPS AHCTF1 AHCYL2 AIFM3 AK1 AK5 AKAP9 ALCAM ALDH1L1 ALDH8A1 ALS2 ALS2CL AMOTL2 AMPD2 ANAPC15 ANGPT2 ANKRD11 ANKRD27 ANKRD31 ANKRD34B ANKS1B ANKS3 ANKS6 ANLN ANO6 ANO9 ANXA7 AOPEP AP2A2 APBB2 APBB3 APC APEH APPL2 ARB2A ARFGAP2 ARHGAP1 ARHGAP33 ARHGAP42 ARHGEF1 ARHGEF2 ARIH2 ARPP21 ARRB2 ASAP3 ASDURF ASGR2 ASH2L ASPH ASPM ASS1 ASXL2 ATF6 ATG3 ATG7 ATP5PF ATP6V0A1 ATP7A ATP8B1 ATP9B ATRIP ATXN7L1 BACE1 BAG6 BAHD1 BAZ2B BCL2L13 BCL9 BCLAF1 BCLAF3 BEST1 BEST3 BHMT BIN1 BMI1 BMS1 BOC BPNT1 BRCA1 BRD1 BRD3 BRSK2 BSCL2 BTBD7 C19orf47 C2CD2L C2CD3 CA3 CACNA2D1 CALCOCO2 CALCRL CALU CAMK2B CAMK2D CAMKV CAMTA1 CAND2 CAPN13 CAPN3 CAPS CARMIL1 CASK CASP7 CAST CATSPER2 CBFB CBL CBX6 CC2D1B CC2D2B CCDC136 CCDC62 CCDC88A CCDC93 CCDC9B CCNH CCNJ CCNL1 CCNL2 CCSER2 CD2 CD247 CD3E CD6 CD81 CD8A CDADC1 CDC25B CDC45 CDC50A CDC7 CDH5 CDIN1 CDIP1 CDK13 CDK18 CDK5RAP2 CDK8 CDKL2 CELF1 CELF4 CENPE CEP128 CEP135 CEP152 CEP43 CEP44 CEP95 CERCAM CFAP20DC CFAP70 CGNL1 CHD1 CHD6 CHD8 CHD9 CHID1 CHRD CHRNA1 CHRNB1 CHTOP CIC CIP2A CIT CKM CLASP1 CLASP2 CLCA4 CLCN2 CLCN7 CLINT1 CLN3 CLN6 CLNS1A CLOCK CLPB CLU CLUH CNOT2 COL14A1 COL15A1 COL18A1 COL4A2 COL4A4 COMMD6 COPG1 COPS2 COPS7B CPED1 CPSF3 CPT1C CRAT CREB5 CROCC CSAD CSDE1 CSF1R CSF2RB CSF3R CSGALNACT2 CSK CSNK1G1 CSRP2 CTDSP1 CTNNB1 CTSA CTSS CUL4A CUL5 CUX1 CWF19L2 CYB561 CYB5A CYBC1 CYTH1 CYTH2 DAB2IP DAGLA DAZAP1 DBNL DCAF1 DCLK2 DCP1A DDR1 DDX39A DDX39B DDX3X DDX46 DDX60 DECR1 DEF8 DENND10 DENND2C DENND4A DGKB DGKG DHRS11 DICER1 DIP2B DLAT DLG4 DMXL2 DNAAF9 DNAH17 DNAJB6 DNM1 DNMT3A DOCK3 DOCK9 DPF1 DPM1 DPP3 DPY19L4 DRC9 DSN1 DSTYK DTX3 DXO DYNC1I1 DYRK1A DZIP3 E2F3 E2F7 E2F8 ECHDC2 ECM2 ECSIT EDIL3 EFR3B EGFLAM EGFR EIF3D EIF3J EIF4ENIF1 EIF4G1 EIF4G2 EIF4G3 ELAC2 ELAVL2 ELAVL4 ELF2 ELF4 ELN ELP4 EMC1 EMILIN1 EMSY ENOX2 ENTPD5 ENTREP3 EPB41 EPB41L3 EPB41L4A EPB41L5 EPHA5 EPHB2 ERC1 ERGIC3 ERMARD ESCO1 ESYT2 ETV4 EVI5L EVL EWSR1 EYA1 EYA3 EZH2 FADS1 FAF1 FAH FAM120A FAM133B FAM135A FAM13C FAM169A FAM177A1 FAM53B FBF1 FBLIM1 FBN2 FBXL4 FBXL6 FBXO39 FBXW11 FCHO1 FCHSD1 FCN2 FCRL4 FCRLB FCSK FERMT3 FGB FGR FHL1 FIRRM FKBP5 FKBP8 FLACC1 FLII FLNB FLOT2 FMNL3 FMR1 FOXP2 FOXP4 FOXS1 FRY FSD1L FUBP1 FXR1 GAA GAB2 GAL3ST4 GALC GAS6 GATB GCKR GDAP2 GGA2 GIGYF1 GIGYF2 GIPC1 GLCCI1 GLUL GMFG GMPR2 GNB1 GNB1L GNB5 GOLIM4 GORASP1 GPAA1 GPM6B GPNMB GPR156 GPRASP1 GRB10 GRB14 GRHL2 GRID2IP GRIP1 GRK2 GRK4 GSE1 GSTZ1 GTF2H3 GTF3A GUCD1 GULP1 GYS1 GYS2 HADHB HAUS6 HDAC3 HDAC5 HDAC7 HDAC9 HEATR3 HECTD4 HERC1 HERPUD1 HEXIM2 HHAT HHLA2 HIPK2 HIRA HK3 HLTF HM13 HMMR HNF1B HPCA HPS1 HPX HSPA12B HYAL1 HYAL2 HYI HYOU1 ICA1 ICAM2 ICE2 IFFO1 IFI44L IFT172 IFT25 IFT81 IGSF1 IKZF2 IL1R1 IL27RA IL4R IL6R ILF3 IMMT IMPA1 IMPG1 ING4 INPP5K INSIG1 INTS1 INTS11 IPO13 IPO4 IPPK IQCB1 IRAG2 IRF1 IRF2 IRF4 IRF7 ISLR IST1 ITGA10 ITGAL ITGAM ITGAV ITIH1 ITIH4 ITPA ITPR1 ITSN1 IVD JAKMIP3 KANK2 KANSL1 KANSL3 KAT14 KAT2A KAT5 KCMF1 KCNH7 KCNIP3 KCNQ2 KCNU1 KDM1A KDM5A KHK KIAA0319L KIAA1191 KIDINS220 KIF18B KIF1A KIF1B KIF20A KIF5B KIRREL1 KLHL17 KLHL18 KLHL41 KMO KMT2C KRT12 KYNU L3MBTL2 L3MBTL3 LARP4 LASP1 LDB2 LENG8 LIG1 LIG3 LIMA1 LIMCH1 LINS1 LMO7 LONRF2 LPIN1 LPP LRBA LRCH4 LRP2BP LRP3 LRRC28 LRRC39 LRRFIP2 LUZP2 MACROH2A1 MADD MAGI1 MAP4K4 MAP6D1 MAP7 MAP7D2 MAPK10 MAPK8IP3 MAPKAP1 MAPKAPK3 MAPKBP1 MAPRE3 MAPT MARCHF6 MARF1 MARK1 MARK2 MAST3 MAST4 MASTL MBD1 MBD4 MBNL2 MBTD1 MCCC1 MCM10 MCOLN1 MCTP2 MDGA2 MDM4 ME2 MECOM MED24 MED6 MEF2C MEIS2 MELK METTL17 METTL22 METTL8 MFAP3L MFAP5 MFSD12 MGA MICAL3 MIER1 MIGA1 MILR1 MINK1 MITF MLKL MLXIPL MMP17 MMS19 MORC1 MORN1 MORN2 MPHOSPH9 MRE11 MRPL18 MRPS27 MSH4 MSI2 MST1R MTA2 MTCL2 MTF1 MTF2 MTFR1 MTG1 MTHFD1L MTHFR MTMR14 MTPAP MTSS2 MTTP MTUS1 MTX3 MVK MYADM MYBPC2 MYBPC3 MYH7 MYL1 MYO19 MYO7A MYO9B MYOCD MYOT MYSM1 MYT1 MZF1 NAA15 NAA35 NAALADL1 NADK NARF NBEAL2 NCAM1 NCBP1 NCKAP1 NCKIPSD NCLN NCOA4 NCOA7 NDRG4 NDUFAB1 NDUFAF3 NDUFS1 NEK10 NEK3 NEU4 NFAT5 NFATC3 NFE2L1 NFKBID NFRKB NFYA NFYC NIF3L1 NISCH NIT1 NKTR NLRC3 NLRP6 NMNAT2 NMT1 NNT NOC4L NOL11 NOS1 NPAS3 NPHP4 NPR3 NPRL3 NPTN NR1I3 NR6A1 NRCAM NRP1 NRXN2 NSUN6 NT5C2 NTRK1 NUB1 NUP133 NUP153 OBSCN OGA OGDH OGFRL1 OGT OIP5 OLFML2B OPTN ORC1 ORC3 ORC4 OS9 OSBPL11 OSBPL2 OSCAR OSER1 OSGIN1 OTUD6B OTX2 OXSR1 P2RX1 PABIR2 PABPC1L PACS1 PACSIN2 PAK5 PALB2 PALM2AKAP2 PANK4 PARD3 PARP4 PATL1 PBLD PCBP4 PCLO PCM1 PCMTD1 PCNP PCNX4 PCYOX1 PCYT1A PCYT1B PDCD11 PDCD4 PDE1A PDGFRB PDLIM5 PDLIM7 PDPR PDXDC1 PER1 PEX1 PEX6 PFDN1 PFKFB4 PGAM5 PHC1 PHC2 PHC3 PHF10 PHF20L1 PHF21A PHF6 PHKA1 PHKA2 PHLDB1 PHYKPL PICALM PIGB PIGO PIK3CA PIK3IP1 PIK3R1 PIK3R5 PIKFYVE PITPNM3 PITRM1 PJA2 PKD1 PKP4 PLA2G6 PLBD2 PLCB4 PLCH1 PLCZ1 PLEKHA5 PLEKHA6 PLEKHA7 PLEKHA8 PLEKHG5 PLIN3 PLK4 PLOD1 PLP1 PLPPR1 PLPPR2 PML PNPLA8 PNRC2 POC5 POGZ POLD1 POLI POLM POLR3A POMGNT1 POP4 PPEF2 PPFIA2 PPFIBP2 PPIP5K1 PPM1J PPME1 PPP1R3F PPP4R1 PPP4R4 PPP6R1 PPP6R2 PPP6R3 PPT1 PRDM16 PRKAB1 PRKAG2 PRKCD PRKCG PRKCSH PRKDC PRKN PRMT7 PRR14 PRSS33 PRXL2A PRXL2B PSME3IP1 PSTPIP1 PTBP3 PTCD3 PTDSS2 PTGR1 PTPN11 PTPN22 PTPN5 PTPRD PTPRF PTPRN PTPRU PUF60 PUM1 PUM2 PWWP3A PWWP3B PYCR1 QRICH1 R3HDM1 R3HDM2 RAB27A RAB32 RAB34 RAB4A RAB9A RABGAP1 RAD23A RALGAPA1 RALGAPB RANBP10 RANBP3 RAP1GDS1 RAPGEF3 RARRES2 RARS2 RASAL2 RASGEF1B RASGRF2 RBBP5 RBBP8 RBFOX1 RBFOX2 RBM28 RBM39 RBM47 RC3H2 RCN2 REEP2 REM1 RENBP REV1 REXO1 RFC1 RFC5 RGR RGS19 RGS8 RHOT1 RIC3 RIMS1 RIMS3 RIPOR1 RMDN1 RNASEH2B RNF111 RNF123 RNF14 RNF146 RNF181 RNF19B RNF212B RNF44 RPH3A RPL11 RPL28 RPL3 RPL3L RPN2 RPRD1A RPS6KA2 RPS6KA3 RPS6KB2 RPSA RRAGC RRN3 RRP12 RSPO2 RSRC2 RTN2 RTN4 RUFY2 RUNDC3A RXFP1 RXRB RYR2 RYR3 S100PBP SAAL1 SAFB SAMD4A SBNO1 SCAF11 SCAF4 SCAP SCD SCFD1 SCG5 SCML2 SCN7A SCTR SCYL1 SDCBP SDF4 SDSL SEC16B SEC24A SEC31A SEC31B SELENBP1 SEMA4C SEMA6D SENP6 SEPHS1 SEPTIN10 SEPTIN9 SESTD1 SETD4 SETD5 SETDB1 SGCA SGIP1 SGK2 SH3BP4 SH3GLB2 SH3TC2 SHANK2 SHC1 SHPRH SIDT2 SIK3 SIRAL1 SIRT3 SKIC2 SLC25A12 SLC25A13 SLC25A39 SLC25A51 SLC26A6 SLC28A1 SLC29A1 SLC35F5 SLC36A2 SLC37A2 SLC38A10 SLC38A4 SLC39A13 SLC39A14 SLC41A3 SLC4A5 SLC6A12 SLC6A19 SLC6A9 SLC7A7 SLC9B2 SLTM SMAD2 SMAP2 SMARCA2 SMARCA4 SMARCAD1 SMG9 SNAPC3 SNCA SNX19 SORBS1 SORBS2 SORL1 SOX13 SOX6 SPATS2 SPIDR SPNS2 SPOP SPPL2B SPSB3 SRBD1 SRPK2 SRPK3 SRRM1 SRSF10 SSBP2 SSBP3 SSR2 SSR4 SSUH2 SSX2IP ST13 ST6GALNAC4 STAG3 STARD8 STAT5A STAU1 STAU2 STIL STOML1 STPG4 STRADA STRADB STRAP STRC STRIP2 STX10 STXBP2 STXBP5 STYXL1 SUN1 SUN2 SUPT20H SYNE3 SYNGAP1 SYNJ1 SYNPO2L SYNRG SYPL2 SYTL1 SYVN1 SZRD1 SZT2 TACC2 TAF3 TAF4B TANC1 TANGO2 TARDBP TASOR TATDN3 TBATA TBC1D10C TBC1D16 TBC1D22B TBCK TBPL1 TCAF1 TCAIM TCF12 TCF4 TCF7 TCF7L2 TCTN2 TDRKH TEAD1 TEAD3 TECTA TEDC2 TENT2 TEX14 TEX2 TF TFDP2 TGFBR3 THBS2 THNSL2 THOC2 THRA THRB TIAL1 TIGD4 TIMM44 TLCD4 TLE2 TLE4 TMC8 TMCC1 TMCO6 TMED5 TMEM176A TMEM181 TMEM214 TMEM237 TMEM245 TMEM248 TMEM25 TMEM259 TMEM63C TMEM87B TMEM8B TMLHE TMOD2 TMPRSS3 TMPRSS7 TNFRSF1A TNFRSF25 TNIP1 TNK1 TNNT1 TNNT2 TNPO3 TNS1 TNS2 TOM1L2 TOX3 TPD52L1 TPM1 TRAM2 TRERF1 TRIM21 TRIM28 TRIM36 TRIM46 TRIM54 TRIM55 TRIP12 TRIT1 TRMU TRPC7 TRPM2 TRPV5 TRRAP TSC1 TSC2 TSPAN15 TSSK4 TSTD2 TTC3 TTC38 TUBGCP2 TUBGCP4 TUT4 TXNDC11 TXNDC16 TXNRD1 UAP1 UBA3 UBAP2 UBASH3B UBE3B UBR1 UCHL5 UEVLD UNC45B UNKL UQCRC1 UROS USF2 USP16 USP19 USP2 USP28 USP39 USP48 USP54 USP8 USP9X UTRN UXS1 VARS2 VAV2 VCL VDAC3 VIPR1 VIT VMP1 VPS13D VPS26C VPS29 VPS53 VPS54 VWA5A WASHC4 WDR24 WDR36 WDR47 WDR72 WIZ WLS WRAP53 WSCD1 WWP1 XBP1 XPO4 XPO7 XPOT XPR1 XRN1 XRRA1 YIPF2 YRDC YTHDC1 ZAN ZBTB17 ZC3H13 ZC3H14 ZC3H6 ZDHHC15 ZDHHC20 ZEB1 ZFAND6 ZFP1 ZFP30 ZMAT1 ZMIZ2 ZMYND11 ZMYND8 ZNF140 ZNF143 ZNF184 ZNF185 ZNF202 ZNF205 ZNF207 ZNF239 ZNF25 ZNF280C ZNF384 ZNF484 ZNF496 ZNF512 ZNF512B ZNF532 ZNF583 ZNF618 ZNF644 ZNF687 ZNF692 ZNF7 ZNF75A ZNF862 ZSCAN12

Column: 12864_2022_9043_MOESM3_ESM.xlsx-A5SS-geneSymbol
Caption: and evidenced that SOL and EDL are typical oxidative and glycolytic muscle tissues, respectively [**3**]  Additional file 3: Table S2. AS events identified in SOL and EDL
Genes (789): ABCF3 ABCG1 ABLIM2 ACOT9 ACOXL ACTR6 ADAM15 ADAMTS6 ADAMTSL5 ADAR ADGRG5 ADGRL2 ADRM1 AGBL5 AHCTF1 AIFM3 AKAP8L AKR1B1 ALCAM ALDH3A2 ALDH5A1 ALDOA ALS2CL AMIGO1 AMIGO3 ANAPC4 ANKH ANKRD13A ANKRD13C ANKS1B ANKS3 ANO1 AP1B1 AP2B1 AP3D1 ARFGAP2 ARFGEF2 ARHGAP22 ARHGAP33 ARHGDIA ARID4A ARIH2 ARMCX2 ARPC1B ASB6 ATG16L1 ATG7 ATP1B4 ATP2A2 ATP2B3 ATP2C1 ATXN2 ATXN2L AVL9 B2M B3GALT1 BACE1 BCAM BCO2 BFAR BICC1 BICD1 BICDL2 BLTP1 BPNT1 BPTF BRCA1 BRIX1 C6 CABYR CACNA1G CACNA1S CADPS2 CALCR CAMK2B CAMK2D CAPN10 CAPN3 CARF CARMIL2 CASP1 CAST CCAR1 CCDC120 CCDC150 CCDC62 CCDC9B CCM2 CCNH CCPG1 CD151 CD302 CD84 CDC25B CDC42BPA CDC42SE2 CDC45 CDH18 CEBPG CELF4 CELSR3 CENATAC CENPF CENPI CEP104 CEP131 CEP135 CEP170 CEP290 CEP57 CES3 CHD3 CHD8 CHD9 CHLSN CHMP2B CHMP7 CIB3 CIBAR1 CLASRP CLCN1 CLCN7 CLEC16A CNOT4 CNOT6 CNPPD1 COG6 COL14A1 COL1A1 COL25A1 COL6A1 COLGALT1 COMMD4 COMMD9 COP1 COPB2 COPS2 COQ8A CPEB1 CPEB3 CPNE3 CPT1B CSNK1A1 CSNK1D CSNK1G3 CSRP2 CTIF CTNNA1 CTNNB1 CTSH CTTNBP2 CUL4A CXXC1 CYB561 CYB5A DAB1 DAZAP1 DBNL DCAF6 DCBLD1 DCX DDR1 DDR2 DDX39B DDX46 DECR1 DENND1C DEUP1 DHX58 DIP2B DISP1 DLAT DLG4 DLST DMTN DNAH11 DNAH17 DNM1 DNM2 DNM3 DNMT3B DNPEP DOCK3 DOCK6 DOK4 DPF2 DRC3 DST DTYMK DVL1 DVL2 EBF1 EGF EIF2AK2 EIF4A2 EIF4E2 EIF4ENIF1 EIF4G1 EIF4G2 ELMOD1 ELN ENO3 ENOX2 ENTPD5 EPB41L2 EPHB3 EPHB4 EPS15 EPS15L1 EPS8 ERAP2 ERCC2 ERGIC3 ERLIN2 ERMAP ESD ESPL1 ESR1 ESRP1 EVL EXOC7 EXOG EYA4 EZH2 F12 FAAH FAM135A FANCL FARP2 FAXDC2 FBN2 FBN3 FBXL3 FBXO21 FBXO24 FBXO6 FCMR FCSK FERMT3 FGFR1 FGFR2 FHOD1 FKBP15 FKBP5 FOXS1 FRS2 FTSJ1 FUBP3 FXR1 FYCO1 FZR1 GAA GABPB1 GAPVD1 GAREM2 GATB GBGT1 GBP2 GCN1 GFM2 GGCX GGNBP2 GHDC GIGYF1 GIT2 GLDC GLI4 GLMN GLYR1 GM2A GMPR2 GNAT1 GOLGA1 GOLGB1 GOLIM4 GOSR1 GPR153 GPR162 GPS1 GRAMD4 GRHL1 GRIA4 GTF2I GTF3C1 GTPBP3 GYG1 H2AZ2 HBS1L HDAC10 HDAC4 HDAC9 HEATR3 HECTD3 HECTD4 HELLS HELQ HERC1 HIF1AN HIPK2 HIRA HJV HK1 HK3 HNRNPH3 HNRNPM HNRNPR HRAS HSCB HSPA8 HSPB6 HTR4 HUWE1 IAH1 IFNLR1 IFT81 IGSF3 IKZF2 IL13RA1 IMPG1 INCENP INPP4A INTS6L INTS9 IPO13 IPO4 IRF3 ITCH ITGA10 ITIH1 ITIH4 ITSN1 ITSN2 JAKMIP3 KANSL3 KAT6B KATNAL2 KBTBD11 KDR KIAA1549 KIAA1549L KIFC3 KIRREL3 KIT KITLG KLC3 KLHL27 KLHL29 KLHL32 KPNA1 KREMEN1 KYAT3 L1CAM LAMB2 LARS1 LDB1 LENG8 LIFR LIMA1 LIMCH1 LIN54 LOXL2 LPP LRCH3 LRP8 LRRC49 LRRC8A LSP1 LTN1 MACC1 MADD MAGI2 MAGI3 MAN2A2 MAOB MAP2K5 MAP3K4 MAP4K4 MAPK10 MAPK8 MAPK9 MAPKAPK5 MAPKBP1 MAPRE3 MARF1 MAT2A MBD1 MBNL2 MBTPS1 MCRS1 MCTP2 MDC1 MDH2 MED12 MED23 MED8 MEF2A MEF2C MEF2D MIA3 MLIP MMD MOB3B MOCOS MOSPD1 MOSPD3 MOV10 MPO MPP2 MROH1 MRPL15 MRPL28 MRPL4 MRPS15 MSRB3 MTG1 MTHFD2L MTMR10 MTMR14 MTRR MYBPC1 MYCBP2 MYD88 MYH7 MYO1G MYO7B MYT1L NAP1L4 NCAPD2 NDRG2 NDUFB2 NECAP1 NEK4 NELFE NEURL4 NFASC NFAT5 NFATC3 NFIB NFKB2 NFS1 NFYC NHLRC3 NLN NLRP4 NMD3 NMT1 NOL11 NONO NR1H4 NR3C1 NR5A2 NRP1 NRP2 NSD3 NSUN6 NUBP2 NUDT16L1 NUDT5 NUP210 NUP43 NUP93 NUP98 NVL NYNRIN ODF2 ODR4 OGDHL OS9 PAAF1 PACSIN3 PANK2 PARD3 PARP9 PCCB PDPR PDS5B PES1 PFKFB1 PFKFB3 PGAP2 PGAP3 PHACTR1 PHKA1 PI4KA PIBF1 PIEZO2 PIGO PIGT PITRM1 PKP4 PLA2G4B PLAU PLCB4 PLD1 PLEKHA7 PLIN4 PLPPR2 PML PNKP PNPLA6 POLD1 POLR1B POLR2H POLRMT POU2F3 PPCS PPIP5K1 PPM1J PPP2R2A PPP3CB PPP4R3A PPP6R2 PRDM5 PRKAG3 PRKCD PRMT5 PRP4K PSEN1 PSMA3 PSMB10 PSMD4 PSME1 PSME2 PTBP3 PTPN13 PTPN3 PTPRA PTPRK PUM1 PUM2 PUSL1 PXK PYGB QTGAL R3HDM1 RAB6A RAB9A RABGAP1 RACK1 RAD51 RALGAPA1 RAP1GAP RAP1GAP2 RAP1GDS1 RASA2 RASGRP2 RAVER2 RBBP5 RBBP7 RBL1 RBM26 RBM44 RBMS1 REEP1 REEP2 REEP3 RGS13 RGS3 RHBDD3 RHOT1 RIMS1 RIOK3 RIPOR1 RLF RNF123 RNF13 RNF17 RNF214 RNF220 RNF38 ROCK2 RPF2 RPL10A RPS6KA6 RPS6KB2 RRM1 RRP12 RRP1B RUVBL2 RYR2 SAAL1 SAFB2 SAR1A SCAF11 SCAI SCAMP2 SCAPER SCLT1 SCN1A SCN9A SCP2 SCUBE3 SCYL2 SCYL3 SDK1 SEC22A SEC23A SEC31A SELP SEPTIN2 SERHL2 SF3A1 SGIP1 SGPL1 SGSM3 SH2B1 SH2D3C SHANK2 SIDT2 SLC10A3 SLC12A2 SLC18B1 SLC22A6 SLC24A4 SLC25A27 SLC25A45 SLC26A11 SLC26A6 SLC27A5 SLC35A1 SLC36A1 SLC39A11 SLC44A2 SLC45A3 SLC4A2 SLC4A7 SLC8B1 SMARCA1 SMARCA2 SMARCA4 SMARCD3 SMC6 SMG7 SMURF1 SNAP91 SON SORCS2 SORL1 SOX5 SOX6 SPAG8 SPARCL1 SPATA6 SPEF2 SPMIP6 SPTAN1 SPTBN1 SRPRA SRSF7 SSC4D SSX2IP ST3GAL6 STARD4 STAU1 STAU2 STK11IP STK17B STRADA STRADB STXBP3 STXBP4 STYXL1 SUCO SUN1 SUPT5H SURF1 SYN1 SYT9 SZT2 TACC2 TAF13 TANGO2 TAOK2 TARS1 TAX1BP1 TBC1D17 TBC1D9B TCF25 TCF3 TCF4 TEAD2 TEAD3 TEX10 TFG TFR2 THOC2 THRB TIA1 TIAL1 TJP3 TLE1 TLE3 TLR3 TMEFF2 TMEM87A TMEM94 TMF1 TMX3 TNFRSF9 TNIP1 TNK2 TNNT1 TOR1AIP1 TPD52 TPK1 TPP2 TPX2 TRABD TRAF7 TRAK1 TRAPPC13 TRAPPC6B TRERF1 TRIM37 TRIT1 TRPC4 TRRAP TSEN34 TSPAN14 TTBK2 TTC29 TTPAL TTYH2 U2AF2 UBA3 UBE3A UBTF UBXN6 UGGT2 UHMK1 ULK3 UNC5D UNC80 UQCC1 UQCRC1 USF2 USP11 USP19 USP28 USP3 USP5 VAMP4 VAMP7 VCL VIPR1 VPS16 VPS41 VPS8 VRK2 VSIG10 VWA5B2 WDR26 WDR47 WDR48 WIZ WNK3 WT1 XPO4 XPO7 XRRA1 YARS2 YIPF2 ZBTB38 ZBTB44 ZBTB49 ZC3H13 ZC3H6 ZC3H7A ZFAT ZFP30 ZFR ZMAT1 ZMYND8 ZNF202 ZNF207 ZNF322 ZNF512 ZNF512B ZNF527 ZNF532 ZNF692 ZNF740 ZNF789 ZNF81 ZNF821 ZNF879 ZSWIM8 ZWILCH ZYG11B
